Gene lists read by software from the paper's tables and supplementary files (Rummagene). Names were converted to human gene symbols, whatever the organism studied; row order is not kept.

Genes (13): BMPR2, FOXO3, HDAC4, IRAK1, MAPK7, MSTN, PDCD4, PRKAR2A, PTEN, SOCS1, SOX6, SRF, ZP3
Column: animals-15-03230.nxml-Table_2-Target_Genes

Paper: PMC12649730
